Paper: PMC8548825
Source: Rummagene, which extracts columns of genes from supplementary tables. Genes are given as human symbols even where the study used another organism, and not in the table's order.

Column: Table_2.xlsx-Sheet1-Table_S2_Summary_of_94_AD_risk_genes_based_on_linkage_disequilibrium_r2_0_8
Caption: r2 > 0.8 in Asian populations; hence, we obtained 94 AD risk genes ( **Supplementary Table 2**)  Click here for additional data file
Genes (19): ARFRP1, C1orf54, CCDC80, CLEC16A, CYP24A1, IL18R1, IL18RAP, IL1R1, IL2, IL2RA, IL33R, IL36R, IL4, KIF3A, PPP2R3C, PRPF3, RAD50, RTEL1, SRP54

Column: Table_2.xlsx-Sheet1-Unnamed_1
Caption: r2 > 0.8 in Asian populations; hence, we obtained 94 AD risk genes ( **Supplementary Table 2**)  Click here for additional data file
Genes (20): CAPSL, CCNB2, CIART, EMSY, ETS1, FAM177A1, FLG, IL21, IL6R, IL7R, NBAS, PRR5L, PUS10, RNF111, RPRD2, SCAPER, STAT3, TNXB, XIRP2, ZNF365

Column: Table_2.xlsx-Sheet1-Unnamed_2
Caption: r2 > 0.8 in Asian populations; hence, we obtained 94 AD risk genes ( **Supplementary Table 2**)  Click here for additional data file
Genes (18): ACTL9, AGPAT1, DMRTA1, EIF3F, GLB1, HLA-DRB1, IL13, LCE3E, MRPS21, NLRP10, OR10A3, OVOL1, RNASEH2C, RNF5, SLC9A4, THEMIS, TSBP1, ZGPAT

Column: Table_4.xlsx-Sheet1-Table_S4_Atopic_dermatitis_related_genes_after_expand_by_STRING_database
Caption: study obtained 76 genes as the drug target genes through the STRING database ( **Supplementary Table 4**)  Click here for additional data file
Genes (76): AURKA, AURKB, B2M, BIRC5, BUB1, BUB1B, CCNB1, CCNB2, CD74, CDC20, CDCA8, CDK1, CDK2, CKS2, DIAPH3, EGFR, ETS1, FKBPL, FOXP3, GPSM3, HLA-C, HLA-DMA, HLA-DRA, HLA-DRB1, IL10, IL13, IL13RA1, IL13RA2, IL18, IL18R1, IL18RAP, IL1B, IL1R1, IL1RN, IL2, IL21, IL21R, IL2RA, IL2RB, IL2RG, IL33, IL33R, IL4, IL4R, IL6, IL6R, IL7, IL7R, IRAK1, IRAK4, JAK1, JAK2, KIF2C, KIR2DL3, LTB, LTBR, MAD2L1, MRE11, MYD88, NBN, NCAPG, NDC80, NLRP10, PKMYT1, PLK1, PPP2R3C, RAD50, RTEL1, SOCS3, STAT3, STAT6, THEMIS, TNXB, TRAF6, TSLP, ZGPAT

Column: Table_6.xlsx-drug_target-Unnamed_1
Caption: 53 drugs based on DrugBank and TTD. The identified target-drug pairs are listed in **Supplementary Table 6**  Click here for additional data file
Genes (14): AURKB, B2M, BIRC5, CDK2, EGFR, HLA-DRB1, IL13, IL1B, IL1R1, IL2, IL4R, IL6, IL6R, JAK1

Column: fimmu-12-724277.nxml--Gencode_Id
Caption: In addition, as shown in **Table 2**  Pharmacological therapies in development for the treatment of Atopic DermatitisJAK1/JAK21L13JAK1IL13IL13/IL4IL6RIL1B
Genes (26): CCNB2, ETS1, FKBPL, GPSM3, HLA-C, HLA-DRB1, IL13, IL18R1, IL18RAP, IL1R1, IL2, IL21, IL2RA, IL33R, IL4, IL6R, IL7R, LTB, NLRP10, PPP2R3C, RAD50, RTEL1, STAT3, THEMIS, TNXB, ZGPAT

Column: Table_3.xlsx-Functional_annotation-Table_S3_Prioritization_of_AD_Risk_Genes_Based_on_Biological_Annotations
Caption: genes involved in any enriched KEGG pathway (n=19); and (6) PID genes (n=3) ( **Supplementary Table 3**)  Click here for additional data file
Genes (66): ACTL9, AGPAT1, AP5B1, ARFRP1, ATF6B, C1orf54, CAPSL, CCDC80, CCNB2, CIART, CLEC16A, CYP24A1, DMRTA1, EGFL8, EIF3F, EMSY, ETS1, FAM177A1, FKBPL, FLG, GLB1, GPSM3, HLA-C, HLA-DRB1, IL13, IL18R1, IL18RAP, IL1R1, IL2, IL21, IL2RA, IL33R, IL36R, IL4, IL6R, IL7R, KIF3A, LCE3E, LTB, NBAS, NLRP10, OR10A3, OVOL1, PPP2R3C, PPT2, PRORP, PRPF3, PRR5L, PRRT1, PUS10, RAD50, RNASEH2C, RNF111, RNF5, RPRD2, RTEL1, SCAPER, SLC9A4, SRP54, STAT3, THEMIS, TNXB, TSBP1, XIRP2, ZGPAT, ZNF365

Column: Table_3.xlsx-Functional_annotation-Unnamed_1
Caption: genes involved in any enriched KEGG pathway (n=19); and (6) PID genes (n=3) ( **Supplementary Table 3**)  Click here for additional data file
Genes (66): ACTL9, AGPAT1, AP5B1, ARFRP1, ATF6B, C1orf54, CAPSL, CCDC80, CCNB2, CIART, CLEC16A, CYP24A1, DMRTA1, EGFL8, EIF3F, EMSY, ETS1, FAM177A1, FKBPL, FLG, GLB1, GPSM3, HLA-C, HLA-DRB1, IL13, IL18R1, IL18RAP, IL1R1, IL2, IL21, IL2RA, IL33R, IL36R, IL4, IL6R, IL7R, KIF3A, LCE3E, LTB, MRPS21, NBAS, NLRP10, OR10A3, OVOL1, PPP2R3C, PPT2, PRPF3, PRR5L, PRRT1, PUS10, RAD50, RNASEH2C, RNF111, RNF5, RPRD2, RTEL1, SCAPER, SLC9A4, SRP54, STAT3, THEMIS, TNXB, TSBP1, XIRP2, ZGPAT, ZNF365

Column: Table_5.xlsx-string_interactions-Table_S5_Summary_of_2053_gene_pairs_from_STRING_database
Caption: 2053 interaction pairs with 76 drug target genes from the curated PPI networking ( **Supplementary Table 5**)  Click here for additional data file
Genes (119): ANAPC1, ANAPC10, ANAPC13, ANAPC16, ANAPC2, ANAPC4, ANAPC5, ANAPC7, AURKA, AURKB, B2M, BIRC5, BUB1, BUB1B, BUB3, CCNA2, CCNB1, CCNB2, CCND3, CCNE1, CCNE2, CDC16, CDC20, CDC23, CDC26, CDC27, CDC6, CDCA8, CDK1, CDK2, CDKN1A, CDKN1B, CENPE, CKS1B, CKS2, DIAPH3, EGF, EGFR, ESPL1, ETS1, FBXO5, FOXP3, FZR1, HLA-A, HLA-C, HLA-DMA, HLA-DMB, HLA-DRA, HLA-DRB1, IL10, IL13, IL13RA1, IL13RA2, IL18, IL18R1, IL18RAP, IL1B, IL1R1, IL1RN, IL2, IL21, IL21R, IL2RA, IL2RG, IL33, IL33R, IL4, IL4R, IL6, IL6R, IL7, IL7R, INCENP, IRAK1, IRAK4, JAK1, JAK2, KIF2C, KIR2DL3, KNL1, LTB, MAD1L1, MAD2L1, MAP3K7, MAVS, MRE11, MYD88, NBN, NCAPD2, NCAPG, NCAPH, NDC80, NEK2, NLRP10, NUF2, PKMYT1, PLK1, PPP2R3C, PTTG1, RAD50, RB1, RTEL1, SKP2, SMC2, SMC4, SOCS3, SPC25, STAT3, STAT6, TAB2, TACC3, THEMIS, TLR3, TNXB, TPX2, TRAF6, TSLP, UBE2C, UBE2S

Column: Table_5.xlsx-string_interactions-Unnamed_1
Caption: 2053 interaction pairs with 76 drug target genes from the curated PPI networking ( **Supplementary Table 5**)  Click here for additional data file
Genes (116): ANAPC1, ANAPC13, ANAPC16, ANAPC2, ANAPC4, ANAPC5, ANAPC7, AURKA, AURKB, BIRC5, BUB1, BUB1B, BUB3, CCNA2, CCNB1, CCNB2, CCND3, CCNE1, CCNE2, CD74, CDC16, CDC20, CDC23, CDC26, CDC27, CDC6, CDCA8, CDK1, CDK2, CDKN1A, CDKN1B, CENPE, CKS1B, CKS2, EGF, EGFR, ESPL1, ETS1, FBXO5, FKBPL, FOXP3, FZR1, HLA-A, HLA-C, HLA-DMA, HLA-DMB, HLA-DRA, HLA-DRB1, IL10, IL13, IL13RA1, IL13RA2, IL18, IL18R1, IL18RAP, IL1B, IL1R1, IL1RN, IL2, IL21, IL21R, IL2RA, IL2RB, IL2RG, IL33, IL33R, IL4, IL4R, IL6, IL6R, IL7, IL7R, INCENP, IRAK1, IRAK4, JAK1, JAK2, KIF2C, KIR2DL3, KNL1, LTBR, MAD1L1, MAD2L1, MAP3K7, MAVS, MRE11, MYD88, NBN, NCAPD2, NCAPG, NCAPH, NDC80, NEK2, NUF2, PKMYT1, PLK1, PPP2R3C, PTTG1, RB1, RTEL1, SKP2, SMC2, SMC4, SOCS3, SPC25, STAT3, STAT6, TAB2, TACC3, TLR3, TPX2, TRIP13, TSLP, UBE2C, UBE2S, ZGPAT
